Paper: PMC3599448
Source: Rummagene, which extracts columns of genes from supplementary tables. Genes are given as human symbols even where the study used another organism, and not in the table's order.

Column: 2043-9113-2-20.pdf-4-RANGAP1
Genes (22): ABR GATA3 EXT2 GNB5 BRCA1 ANAPC1 LLGL2 KRAS B2M ACTB ASL OAS1 HRAS HLA-DRA POU6F1 GAPDH ACTR1A APOBEC3F CD55 P3H4 CDH1 PGK1
